Paper: PMC4699446
Source: Rummagene, which extracts columns of genes from supplementary tables. Genes are given as human symbols even where the study used another organism, and not in the table's order.

Column: NIHMS710198-supplement-ST1.xlsx-list_of_genes-Unnamed_0
Caption: in the published CAF profiles, while 44% of genes were discordantly regulated (Fig. 2g, **Supplementary Table 1**)
Genes (773): AARS2 ABCA1 ABCA5 ABCA6 ABCA8 ABCB10 ABCD3 ABHD3 ABI3 ABL2 ABTB3 ACAN ACE ACKR3 ACTC1 ACTN1 ACVR2A ADAM19 ADAM33 ADAMTS12 ADAMTS14 ADAMTS4 ADAMTS5 ADAMTS7 ADGRA3 ADGRD1 ADGRG1 ADGRL4 ADH1B ADM ADM2 ADRA2A AFAP1L1 AFF3 AGPAT5 AIDA AKAP12 AKAP6 ALDH4A1 ALG10 AMD1 ANGPTL4 APH1B AR ARHGAP22 ARHGAP26 ARHGDIB ARHGEF3 ARID3A ARID5B ARL4A ARL4D ARL6IP1 ARRDC4 ARSB ARSI ARSK ASS1 ATAD5 ATP1B3 ATP5MC1 ATP6V1G2 ATP7B ATP8B4 AURKB AXIN2 B3GALT2 B3GAT3 B3GNT8 B4GALT4 BAALC BARD1 BCL7A BDH1 BDKRB1 BHLHE40 BIRC3 BLM BMAL2 BMF BMP6 BOLA3 BTG2 C11orf87 C12orf76 C1QTNF1 C1QTNF3 C1R C1RL C1orf115 C1orf74 C2CD2 C2orf76 C3 C3orf52 CA12 CABCOCO1 CADM1 CALB2 CAND2 CAPS CBX7 CCBE1 CCDC102B CCDC107 CCDC134 CCDC15 CCDC39 CCDC69 CCIN CCL2 CCN5 CCND3 CCNJ CCPG1 CD274 CD58 CD82 CDC45 CDCP1 CDH6 CDH8 CDK8 CDKN1C CDKN2B CEBPD CEMIP CENPI CEP128 CFAP300 CFD CFH CHDH CHRD CHRM2 CHST11 CHST2 CHST7 CHSY3 CHTF18 CIART CKB CLCN5 CLDN15 CLDN23 CLIC3 CLNS1A CLSPN CMTM4 CMTM7 CNIH3 CNKSR2 COA7 COL10A1 COL15A1 COL21A1 COL5A3 COL6A6 COMP CORO2B CPS1 CRLF1 CSPG4 CTSF CTSS CXCL1 CXCL14 CXCL3 CXCL6 CXCL8 CYP1B1 CYP26B1 CYP2R1 CYRIB DAB1 DAPK1 DAZAP2 DCBLD1 DCLK1 DCN DDIAS DDIT3 DDIT4 DENND2C DENND2D DEPP1 DEPTOR DHRS12 DHRS3 DIP2B DIRAS3 DISP2 DKK1 DKK2 DMKN DNA2 DNAJB4 DNAJB9 DNAJC1 DNASE1L1 DNHD1 DOCK2 DOP1B DPT DUSP5 DUSP6 DYNC1I1 E2F7 ECE2 ECHDC2 ECHDC3 ECM2 EDA2R EFEMP1 EFNB3 EFR3B EHD3 ELFN1 ELK3 ELOVL6 EME1 ENC1 ENDOD1 ENOX1 ENPP1 ENPP4 EPB41L4A EPHA3 EPHB1 ERCC6L ESM1 ETNK2 ETV4 EVI2A EXO1 EXPH5 EYA2 F10 FAM20A FAS FCRLB FDXR FGD4 FGF14 FGF9 FGFR2 FHL1 FILIP1 FITM2 FKBP14 FLI1 FMN1 FNDC1 FOSL1 FOXC1 FOXF1 FRMD4A FRMPD4 FSD1 FZD6 GALNT14 GALNT7 GAP43 GAS1 GBP1 GBP3 GDF15 GDF5 GDNF GINS1 GINS3 GINS4 GLA GLCCI1 GLRX2 GNG11 GOLGA8A GPD2 GPR37 GPR68 GPR85 GPRASP1 GPRC5A GPX8 GRAMD1B GRIA1 GYG2 HAPLN3 HAS2 HBEGF HDAC10 HELLS HERC6 HIVEP3 HK2 HMBOX1 HMGA1 HMGA2 HMGCS1 HMGN5 HMMR HMOX1 HNMT HOMER1 HOMER2 HOXB9 HS3ST3B1 HSPB8 HTRA3 HYOU1 ICAM1 IER3 IFIH1 IFIT1 IFITM1 IFNAR2 IGFBP3 IGFBP5 IL12A IL15RA IL17RB IL27RA IL32 IL6 INHBA INO80C INSIG1 IRAG1 IRAK1 IRAK2 ISCA2 ITGA11 ITGA2 ITGA5 ITGB3 ITGB8 ITIH5 JAG1 KAZALD1 KCND1 KCNK1 KCNN4 KCNS2 KCNS3 KCTD20 KDM1B KIAA1217 KIFC2 KIT KIZ KLF10 KLHL24 KLHL25 LAMA1 LAPTM5 LARS2 LBH LCOR LDHB LEPR LGR4 LIMS2 LIPA LMCD1 LMOD1 LNPEP LOC728743 LOXL4 LPXN LRIG3 LRP6 LRP8 LRRC17 LRRC3 LRRC8C LSAMP LUM MACIR MAF MAGI3 MAN1C1 MANF MAP2 MAPK8 MARCHF1 MARCKSL1 MCM10 MED21 MEOX2 MET MFAP4 MGAT5 MGLL MICAL2 MICALL1 MIPOL1 MIS18A MKX MLLT11 MLPH MMD MMP1 MMP14 MMP16 MON1A MPI MSC MSI2 MSTN MSTO1 MTFP1 MTRF1L MTUS2 MUC1 MX1 MYEF2 MYLIP MYPN NACC1 NALCN NANP NATD1 NBEA NCLN NECAB1 NEK7 NFKBIA NFKBIE NFKBIZ NIFK NKX3-1 NMB NME1 NOCT NR1H3 NTN1 NTN4 OAS2 OLFM1 OLFM2 OLFML2A ORC1 OSBPL6 OSR2 OSTC OSTM1 P3H2 PAG1 PALM PANK1 PAPPA PAQR3 PARD3B PARD6G PCDH10 PCDH9 PCSK1 PDCD1LG2 PDE5A PDGFD PDGFRL PDHX PELI1 PELI2 PENK PER2 PER3 PFN2 PGBD1 PHACTR3 PHGDH PHLDA1 PI16 PIK3R3 PITPNC1 PLA2G15 PLA2G6 PLAU PLAUR PLD1 PLEK2 PLEKHA1 PLEKHH2 PLK2 PLPBP PLPPR4 PLSCR4 PLXNA4 PMEPA1 PNP PNPLA7 PNPO PODN POGLUT1 POGLUT2 POLE2 POLE3 POLR1B POLR1F POLR1G POLR3G POLR3K POP1 POPDC3 POSTN POU2F2 PPIF PPIP5K2 PPL PPM1K PRELID3B PRELP PRICKLE1 PRKAR2B PRKG2 PRPS1 PRR5L PRRT2 PRRX1 PRSS12 PRUNE2 PRX PSG1 PSG2 PSG4 PSMC3IP PSMD2 PSTPIP2 PTGDS PTGIS PTGS2 PTK2B PTN PTPRB PTPRF PURA PXYLP1 PYROXD2 QPRT RAB11FIP2 RAB21 RAB36 RABGAP1 RAC3 RAD51B RAD54L RASSF2 RASSF7 RBL1 RBM24 RBMS3 RBPJ RCAN2 RCN2 RDH11 RELB RENBP REV3L RFC5 RFTN2 RFX2 RGS2 RGS20 RGS4 RHBDF2 RHBDL2 RIGI RILP RIPOR2 RNF138 RNF150 RO60 ROBO2 RSPO3 S100A16 S100A2 S1PR1 S1PR3 SAMD11 SAMD12 SASS6 SCD SCN1B SDC1 SDF2L1 SDK2 SDSL SEC31B SECTM1 SELENOI SEMA3B SEMA3D SEMA7A SENP8 SERINC5 SERP1 SERPINB2 SERPINE1 SFRP2 SFXN4 SGCG SGPL1 SH2D5 SH3PXD2B SHF SHROOM4 SIPA1L2 SKA1 SLC14A1 SLC19A1 SLC19A2 SLC1A2 SLC20A1 SLC25A27 SLC27A4 SLC2A3 SLC38A4 SLC38A5 SLC39A14 SLC43A2 SLC46A3 SLC4A4 SLC6A15 SLIT3 SMIM29 SMIM43 SMOX SMURF2 SNCG SOD2 SOD3 SPATA33 SPC24 SPESP1 SPHK1 SPIN3 SPMIP4 SPOCD1 SPP1 SPRING1 SPRY2 SPRY4 SRRM3 SRXN1 SSBP2 SSC5D SSR3 ST8SIA2 STAC STEAP1 STIL STK26 STK38L STMN2 STX3 STYK1 SUGCT SULF1 SULF2 SVEP1 SYCP2 SYNPO2 SYTL3 TACC2 TAP2 TBC1D9 TEDC2 TENT5C TFEB TFPI TFPI2 TGFA TGFB2 TGFB3 TGM2 THAP10 THBD THNSL2 THRB TIAM1 TIFA TIGAR TINAGL1 TIPIN TJP2 TLCD1 TMEM132A TMEM154 TMEM158 TMEM200A TMEM26 TMEM86A TMEM97 TMTC1 TMTC2 TNFAIP3 TNFAIP6 TNFRSF10A TNFRSF10C TNFRSF10D TNFRSF11B TNFRSF19 TNFSF9 TNIP3 TNXB TOMM34 TOMM40L TOX TRAF2 TRIM14 TRIM44 TRIM5 TRIM7 TRIP13 TRPC6 TRPV2 TSHZ2 TSKU TSLIG3A TSPAN10 TSPAN13 TSPAN2 TSPOAP1 TTL TTYH3 TUFT1 TYRO3 UBAP2 UBASH3B UBE2D4 UBXN2B ULBP1 USP18 UXS1 VEPH1 VGLL3 VKORC1L1 VSIG10L VSIR VWA1 VWCE WASF1 WEE1 WNT16 WNT2 WNT5B WWC1 XRCC2 XYLT1 YRDC ZBED4 ZC3H12C ZFAND1 ZFP3 ZMAT3 ZNF117 ZNF277 ZNF30 ZNF34 ZNF385A ZNF385D ZNF415 ZNF469 ZNF484 ZNF493 ZNF503 ZNF559 ZNF566 ZNF577 ZNF626 ZNF649 ZNF675 ZNF775

Column: NIHMS710198-supplement-ST2.xlsx-CAF_markers_full_list-CAF-related_genes_that_we_identified_from_literature_searches
Caption: analysis of HDFs, utilizing the same two antibodies against CSL as for ChIP assays (**Supplementary Table 2**)
Genes (135): A2M ACTA2 ANOS1 APOC1 APOD BGN BMP2 C3 CCL3 CCL7 CCN2 CD248 CD96 CNN2 COL1A1 COL1A2 COL3A1 COL5A1 COL5A2 CXCL1 CXCL12 CXCL14 CXCL2 CXCL5 CXCL8 DCN DES EGF ELN FAP FBN1 FGA FGF10 FGF18 FGF2 FGF7 FGF9 FGFBP1 FGFBP2 FLT4 FN1 FOSL1 FOSL2 FZD10 GDF6 HAS2 HGF HPSE2 IGF1 IGF2 IGFBP2 IGFBP4 IL12A IL17A IL1B IL1R2 IL2 IL32 IL6 IL7 ITGA3 ITGA5 ITGB6 JUNB LAMA1 LAMA3 LAMB3 LAMB4 LAMC2 LAMC3 LDHA LIF LOX LOXL2 MMP1 MMP11 MMP12 MMP13 MMP14 MMP16 MMP2 MMP3 MMP7 MMP9 MMRN1 NDNF NGF NODAL NOX4 NREP OAS1 OSM PDGFRA PDGFRB PDPN PGK1 PKM PLAU PLOD2 POSTN PTGS2 PTHLH PTK2 SEMA3E SERPINA11 SERPINA12 SERPINA3 SERPINA4 SERPINA5 SERPINA9 SFRP1 SLPI SPARC SPP1 SPRY1 TGFA TGFB1 TGFB2 TGFBR2 THY1 TIMP1 TNC TNF TNFRSF10C TNFRSF6B TNFSF13B VCAN VEGFA VEGFB VEGFC VIM WNT1 WNT2 WNT3 WNT9A

Column: NIHMS710198-supplement-ST2.xlsx-CAF_markers_under_CSL_control-Growth_Factors_Hormones
Caption: analysis of HDFs, utilizing the same two antibodies against CSL as for ChIP assays (**Supplementary Table 2**)
Genes (91): ANOS1 APOD BMP2 C3 CCL3 CCL7 CD96 COL1A2 COL3A1 CXCL12 CXCL8 DCN EGF ELN FBN1 FGA FGF10 FGF18 FGF7 FGF9 FGFBP1 FGFBP2 FLT4 FOSL1 FOSL2 FZD10 GDF6 HAS2 HPSE2 IGF1 IGFBP2 IGFBP4 IL12A IL17A IL1B IL1R2 IL2 IL32 IL7 ITGA3 ITGB6 JUNB LAMA1 LAMA3 LAMB3 LAMB4 LAMC2 LAMC3 LDHA LOXL2 MMP13 MMP16 MMP2 MMP9 MMRN1 NDNF NODAL NREP OAS1 PDGFB PDGFC PLOD2 POSTN PTGS2 PTHLH SEMA3E SERPINA11 SERPINA12 SERPINA3 SERPINA4 SERPINA5 SERPINA9 SFRP1 SLPI SPARC SPRY1 TGFA TGFB2 TGFBR2 THY1 TNC TNFRSF10C TNFRSF6B TNFSF13B VCAN VEGFB VEGFC WNT1 WNT2 WNT3 WNT9A
